Paper: PMC4738337 (part 2 of 3)
Gene lists read by software from the paper's tables and supplementary files (Rummagene). Names were converted to human gene symbols, whatever the organism studied; row order is not kept.

Column: ncomms10421-s4.xlsx-hIC1_vs_hEC-GSymbol
Caption: Supplementary Data 3Comparison between mIC and Mb (mIC vs Mb)
Genes (1725): PLCB3, RFC3, ADRA2A, TSPOAP1, ERCC8, SCAPER, SLC25A27, XPR1, VEPH1, TSHZ1, NT5DC1, AGT, ATP23, HDHD5, KBTBD8, DPH5, DEPDC1, HOXB13, RPL10L, DNAAF1, SUSD5, IFI44, IGFBP6, LYPD1, CROCC, AASS, TSTD1, VAT1L, RWDD2B, SLX4IP, GNPNAT1, CAP2, SIX3, UVRAG, TSPAN11, ITGA5, HTR2C, GFPT2, RBM20, COL9A1, CRYM, HMCN1, PCGF5, HOXC4, SOX2, ZNF709, TK1, POLR2D, PTPA, IRF3, GARIN5A, ROR1, PCBD2, RSPO3, FGD1, PTGER4, HSD17B1, ELL2, COL5A2, GABARAPL1, GKAP1, FBN2, MDH1B, KIF4A, POFUT4, TCEAL2, SEMA3C, SERPINI1, RNF207, MLF2, CENPO, CPEB4, PLEKHG4B, NR3C1, ZNF586, GAB2, KAT6B, ARHGAP11A, LRRTM2, ZFP2, PCBD1, RNFT2, MMACHC, MATCAP2, NMU, MAMLD1, MPC1, LEMD1, PCGF1, AGPAT4, DNALI1, ZNF334, RBM24, SRPX2, CDC40, SERTAD2, ARMC2, CAB39L, PI15, SLC16A9, CD83, POMT1, SPRY4, PPFIBP2, SOCS2, LRRC37A3, KCNJ8, SLC2A12, CHEK1, SFXN3, PTGES2, CHPF, STAT5B, F2R, RGCC, TMEM39B, EDNRB, WNT5A, TSNAXIP1, TMEM158, FOXJ1, UBE2L3, ZNF804A, AGTPBP1, RIPPLY3, CTHRC1, CUL4B, DDIAS, AMFR, PGBD3, CLDN10, ZNF343, IL27RA, KCTD6, ALDH1B1, MTUS2, ZNF124, CFAP300, TNFRSF1A, LRRN1, WFDC1, PLXNB1, LRRC4, CNOT1, BICD1, MRPL38, TRAF3IP2, DARS2, IL13RA1, RPL22L1, FBXO16, EPDR1, FBXL2, KIF21A, FAT4, KISS1R, CLIC6, PCDHB16, TLE2, LSAMP, CORO2B, SYCP2, SEMA6D, FREM2, MTMR11, PKIA, AOC3, PTPRD, SMC3, FAXC, SGMS2, CDH2, ARHGEF1, ETS2, ZNF600, SEMA5A, ST6GAL2, MARK1, BCKDHA, SOX11, CDKL2, PTPRK, PIMREG, SGCE, CLMN, GRAMD2B, CSMD3, MT3, WARS2, ZNF35, HOXA5, COX20, ABCB6, FAM221A, COL23A1, COL15A1, PLXDC1, HOXB3, SMYD5, WSCD2, RIT1, CADM1, LRRC49, RFX3, DDAH1, RBPMS2, SYNPR, KCTD12, KIF2C, EMCN, EPAS1, CACNA1A, SLC6A1, SNORC, TMEM200A, H2AJ, SLC35F1, PAG1, SLC16A14, DNM3, PSME3, RUNDC3B, AURKB, TMEM51, IDH3A, THRB, QRFPR, RBFOX2, ALDH9A1, CYB5R2, NRXN3, ENKD1, LSR, NUP155, RRAS, PHYHD1, NHSL1, STRIP2, TXNRD3, BLOC1S3, CD320, KAT2B, WDR17, PMCH, NHEJ1, KATNIP, ERO1B, TUSC3, EVA1B, PPAN, PTGFRN, EPHX4, KIAA0586, KIF18A, H4C5, PBX2, BMP4, DYNC2LI1, WWTR1, AMPH, SESTD1, GEM, CRABP2, TUBGCP4, WNT11, IRAK4, ANGPT2, ARMCX5-GPRASP2, STIM2, NOPCHAP1, CMTM7, ITM2A, KRAS, MSX2, ANK3, METTL1, RIN1, GDF5, LCA5, MOB3B, NFKB2, SMG9, PAQR6, HOXC9, FKBP1A, BORA, WSCD1, HOXB5, LETM2, HEBP2, GPM6A, EFHC1, PPM1N, SCUBE2, ACADL, GINS4, USP43, VSIG10L, PAX6, CCDC124, USP25, RCN3, CDS1, TM7SF2, DKK3, RRP7A, CPNE8, CD36, CREB3L1, NPAS3, KIF5C, CKAP2L, COA7, FOLH1, PRND, CCDC24, CUEDC1, TYR, RPP25, CACNA2D2, CDT1, CTNNBIP1, PLEKHG1, SOX17, TMSB15B, PIEZO1, FTSJ1, DHODH, STK33, DNAH7, GNG12, ANKRD13B, CHRDL1, GALNT17, TROAP, PRDM16, LRRN2, TPX2, TICRR, OGN, IGFBP2, NR2F1, SPA17, PHTF1, SMC2, MOSPD1, ZBTB25, PARM1, PLS1, HOMER3, FAM241B, SIM2, COLGALT1, CFAP96, KIF3A, FAM161A, HOXC13, JUP, SRRD, ZC2HC1A, KLHDC9, OXNAD1, AAAS, ADHFE1, TM4SF1, RIMS2, USP53, PDZRN3, ZIC2, ADAMTS17, PRR18, ENPP2, ZNF711, FOS, CNTN3, KCNE2, LRP4, QSER1, KCND2, XTBD1, ENTREP2, ST8SIA4, GPR83, LRRC28, TRIM36, NTNG1, DHRS2, LCORL, CDK14, LMAN1, RRAGD, COL5A3, TEDC2, GNAI2, TSPAN10, CCNO, SACK1D, DPY19L2, FNDC1, DYNLT3, MDFI, KCTD15, KICS2, PRRX2, TSPAN6, IQGAP2, GPNMB, TRIP10, NKD2, DCAF17, INPP5K, FLRT3, ABTB3, NFE2L3, WHR1, MTARC1, CYB561, CYFIP2, WLS, WDR36, SPRY1, CDC14B, CDC25C, TEX15, FZD3, FZD5, UQCC5, ZYG11A, TCEA3, ZNRF3, COL6A1, ASRGL1, BIRC5, POLDIP3, UCK2, ERCC6L, SLX9, ZDHHC2, YPEL3, CACNB3, STON1, PCTP, FGF13, ROCK2, EXO1, RNF217, CHST7, LYPD6B, PRTG, PRKD3, CFAP52, GXYLT1, DNAJC15, ACYP2, DOCK3, ZNF574, LY6E, ASCL1, P2RX4, PPP3CA, MYL5, CD248, HOXD8, NCEH1, MACIR, SH3RF1, GCNT1, MYO10, EDN1, DLX5, TOB2, DUS3L, CLEC3B, TBC1D24, MTFP1, CAMK2N1, RGS5, GABBR2, NUDT14, PLEKHB1, PLPP7, NME4, LXN, SCIN, TTLL12, GPR162, GPN2, EFR3B, TWIST1, PIP5K1B, RRM2, EFNA4, RCC1, PLEKHA4, ITGB8, FCHO1, BCO1, SOX8, ANXA3, ABHD2, TMSB15A, MCEE, ATL3, SNPH, GCHFR, SDC2, CCN2, CCDC68, SLIT2, DRC8, CHN1, RGS16, PHLDA1, PSD3, SIK1, TPM1, NUDT4, BBC3, GTF2I, FBXO15, EPB41L3, SHISAL1, CALML4, STING1, CYP4F12, NOG, HES6, ATP6V1C2, HTRA1, TUBB2B, CXCL14, LINGO2, PDK4, SLC35A4, KCNN2, CPXM2, GPR143, STEAP2, NELL2, RETREG1, TOE1, CENPH, TMEM170B, MRPS12, RRP8, GNG11, CA14, CHAC2, PDIA5, TENM4, PCDH19, P3H2, STMN3, KIF14, MEOX2, ISOC1, DRAP1, ATAD3B, NUPR1, GPC4, LRRC23, NOL12, CCN1, FYB2, DESI1, CYP2U1, PMF1, NPR2, MSRA, LOX, IMP4, HOXC6, DPP6, RCAN2, SPON1, RAB39B, SYNC, ZDHHC15, TCEAL3, SARS2, TFPI2, MIEF1, THNSL1, PRIM2, SPON2, SCFD2, DNAI7, PEX6, ZNF185, FRMD3, CCDC88C, COL18A1, HMMR, SGPP1, CBS, NACC2, DDR2, IER5L, EPOP, GMPPA, MKI67, POLR1E, MECOM, CLSTN2, GREM1, ST6GALNAC3, NOB1, MAPK1, SLC44A3, PDLIM5, CIMAP3, CPS1, OAF, SF3B4, PRKAA2, HOXB7, NEDD9, GSDME, HSBP1L1, FAM107A, BEX2, LRRC8C, OSCP1, AMOT, C3, ZRANB3, CCDC141, EHD2, CDO1, ZNF385B, RAB8B, ELOVL7, PLOD1, ITGB5, MT1F, NAPA, ARHGAP29, TTC7B, KNSTRN, BACE2, IER3, RBMS1, TTLL7, TPD52L1, POLR3B, PTPRG, CFAP126, DNAAF4, C1orf115, NFYA, ZNF256, ITGAV, C1QTNF4, MVB12B, CFAP74, TRAM1L1, SLC25A43, HOXB2, CCDC30, PTN, ANO3, LHFPL6, APOBEC3B, SATB1, NME5, SOX1, CEP126, MTARC2, FBLN5, SPRY2, NLRX1, GPRC5B, CCR10, RPL27A, CLIC4, DEPDC7, ZFAND4, PLAC9, ADGRV1, CDC45, FABP7, GABRB1, CACHD1, GTF3C4, CITED1, GNB4, MAL2, EFNA3, PDGFD, SLC6A20, CDCA4, BID, SERPINE2, LTBP1, CFAP69, SDK1, PLCE1, HOXA3, GLB1L3, DIXDC1, MPEG1, UNC80, DMD, CA12, GRB14, RBP7, CDC42EP5, ATP1A2, PRKD1, COLEC12, TMEM97, CPZ, DYNLRB2, EXOSC3, KIF22, MRGPRF, RCL1, ATF2, BEX5, DUSP14, FAP, STK11IP, ZIC3, FKBP11, MLLT3, GSG1L, PPP1R1C, ZYX, DUSP10, KCTD2, TSC22D3, TAMALIN, ADCY3, WDHD1, PPIL2, ISYNA1, ZIC4, RAD51B, PLEKHH1, SLC16A3, PEG3, ZBBX, CLHC1, RHOG, REC8, SLC25A18, ERBB4, SPAG5, TACC3, L3HYPDH, TREM2, CRYAB, MB21D2, RPUSD2, CIZ1, CD55, FSTL1, CADM2, LRRC10B, PTPRZ1, CACNA2D3, RILP, MCTP1, PTGR2, DISP1, TFB1M, EFNB2, LIX1, FKBP7, CEMIP2, EPHA4, GLB1L, EXOSC5, RPUSD3, UPP1, SMTN, INPP1, MCAM, LDB1, SLFN12, SESN2, ACP2, RAC2, TAF1, MSX1, MATK, ATXN1, CHD3, JUN, CXCL6, ARNT2, SLC4A2, CFAP70, AMIGO2, RBM47, RFTN1, MYBL2, PDK1, RBM41, SPAG8, KDELR3, MSI2, BRIP1, AIG1, MATN2, SERPINA3, H2AC17, BCAR3, KIT, DYNC1I1, SMAGP, OBSCN, BTBD8, SREBF2, ZNF565, PAQR8, GINS3, ADGRL3, CDKN1C, HOXA7, TTK, ASAP2, GNAI1, EGR1, PRKCSH, ARSD, ORC1, TDRD7, GLUL, NOP16, MUC1, MAF, KIF15, TTC21A, HSD17B2, RPGR, OLR1, TAF5, GAS2L3, ZNF300, CHST2, WDR31, CTSF, DCLK2, UBE2E2, WIF1, PCSK5, EDEM2, XPNPEP3, OCIAD2, EFHD1, SIAH2, TRAPPC1, SLC38A11, PDXP, GPR85, CCDC177, ZNF318, PRKCZ, BAMBI, TNFRSF11B, YDJC, CENPL, CTDSP2, RGS7BP, CFL1, GSTO2, PCDH17, LRRC2, RRAD, APOD, TMEM192, ASPH, RAB20, GLIS3, SYBU, PRXL2A, FIRRM, THY1, ENTREP1, NANOS1, CD52, ARHGAP45, MTFR2, EFEMP1, PGAP4, PARP14, NUAK2, C7orf57, HIGD1B, SERTAD1, CHD7, GPRC5C, NTN4, CHKA, DLGAP5, VWA5A, MCM5, FAM107B, IRS1, PATJ, HS3ST2, SLC29A1, DCUN1D1, CENPE, HBEGF, CAMK2G, KHDRBS3, MYOM1, TLCD4, SCNN1G, RYR3, CYP46A1, ABCC5, ERICH5, BCL9L, SATB2, SLC7A11, THG1L, PLP2, APH1B, NEO1, IFI27L2, LHX2, FANCA, STPG1, CELF2, AGO3, TRIM59, WASF3, PPM1H, PTPRE, NFKB1, RNF141, GART, RPS27A, BYSL, SERPINB9, ARL4C, TLCD1, TMEM87B, APBB2, MPST, SLC25A25, CCNA2, CFAP276, MTM1, SORCS1, SHROOM3, PUS1, SEMA6C, TP53, CYP4V2, NICOL1, NCAPH, TTC27, AKAP12, HOXA4, CRISPLD1, CYYR1, SEMA3G, MEIS3, RSPO2, TAMM41, TCIRG1, PDSS1, CAD, GRM8, CDC42EP3, ADA, TRIM28, RNF126, MAP6, SYT11, ITGA2, PRAF2, DSC2, AADAT, TMT1B, SWSAP1, SV2A, DUSP4, S100B, RAI14, LPCAT4, METTL8, ADCK2, SPAG17, PPP1R26, ARRDC2, SASH1, BANF1, CDCA8, NPAS2, SLC22A15, DOCK4, CCNE1, MRPL35, DET1, BMP7, SPAG6, AEBP1, NID2, TMEM17, RSAD2, MAP2, APLP1, PTGDS, CAMK1, GSE1, LRATD2, RCAN1, ANO5, MAT2A, C2CD4A, GNB5, BEX1, GLCCI1, KLHL13, IPCEF1, RASSF2, METTL13, SAMD1, KLHDC3, SKIDA1, CCDC181, RTN4IP1, CTBS, P2RX5, PTPN13, ABCG1, HOOK1, LURAP1L, HOXC10, PGBD1, PDE4DIP, FAM169A, GATA6, OTX2, MAPK12, ITPRID2, PECR, MYO5C, JAM2, MYB, TLE5, PIPOX, MMP12, EPB41L4A, ERMN, NEFH, MYOC, NUDT16, SLC30A10, CDK8, STEAP1, EXOSC6, SLC19A2, OCA2, WDR74, TNNT1, CXADR, PLK1, DNAJC12, SCARB1, SVIP, BIN1, UTP14A, ZIC1, PLAU, NR2C2AP, COLGALT2, TMC5, BCAS4, NECAB3, TNMD, TMEM164, RIOK1, GNL3L, PODXL, ZMAT4, ROBO1, SCO2, SHMT2, PASK, NDNF, KCNS3, TIMM8A, DNMT3B, HOXB6, ZNF239, MANSC1, IFRD2, DYNLT2B, DOK4, PRNP, BEST4, TLN2, IFI27, TRPM3, PALM3, EIF2B3, TSPAN7, PDGFRB, NUP62CL, ZIM2, NPR1, CLMP, TMEM67, FASTKD4, AGBL2, GRIN2A, PROCR, SNRPA, CFI, PLCB4, BDH2, SULF1, GXYLT2, ZNF587B, AHCYL2, TOMM22, EML1, BZW2, GDF11, CGREF1, CLDN5, CLGN, P3H3, CP, NLK, EPCIP, S1PR1, CDH3, TMEM45A, LAMA2, BNC2, PTPN9, ARHGEF25, PLCL2, DNAAF11, ANLN, ABAT, VARS1, CALB1, CNN1, FOXF2, CDK16, ANOS1, LY6H, CARD10, SHTN1, MEIS2, LONRF2, NAP1L3, VLDLR, ENPP5, LIMCH1, CLU, SLC4A3, NUDT7, FGD4, CTSZ, TENM2, BLM, INPP4B, TP53RK, DRG1, FAM89A, DCAF4, PLPP3, GPR137C, SLC7A8, DTL, SYT17, SHROOM2, SERINC5, ZNF467, ADAMTS1, NPY, ARHGAP5, TRIM6, KCTD11, NRCAM, HNRNPCL1, NKX3-2, FNDC4, ABR, H3C4, FLNC, ABLIM1, RNF182, CADPS2, DOCK8, CUX2, GEMIN6, EIF4EBP1, SLC47A1, HOXB9, LRR1, NSG1, PLXNC1, APCDD1, ZNF69, MECR, GZMK, FKBP14, LRRC75A, HOXC8, PBX4, CBX6, NUAK1, TMEM177, ABHD6, ANKLE1, IQSEC1, CTPS1, DSG2, SIX1, CCDC146, PTPRF, MOK, PKMYT1, MICALL2, TMEM214, CALN1, DIPK1A, GCNT2, AKR1C1, C11orf71, EPCAM, METRNL, CASP6, TPM4, MMP14, IGFBP4, SPAG4, EPHB4, NEK11, SLC13A4, PDZD8, FRZB, FOXP1, PROM1, NMB, FZD6, SNCAIP, EML4, TMEM65, RTN2, COL6A2, CENPA, ZHX2, UQCC1, LARP6, VAV3, PON2, TRMU, SPC25, MYO1B, GALNT18, OSR2, THOC5, BCAT1, PLA2R1, TENT5A, RBP1, MYLIP, SP1, CFAP210, FZD1, TRAK1, VPS41, PLAAT3, SYNE3, RIN2, DDX25, LGI1, SLC20A2, DST, NAGA, CLEC11A, JPH4, DCUN1D4, F5, TTR, HYDIN, ZFP64, CGNL1, IFT70A, SLC26A11, RPS6KA1, SKAP2, APEX2, TBC1D8, SNAP29, TECPR1, NMRK1, DCDC2, RNF175, RAB1B, HEG1, FKBP8, ZDBF2, NPHP1, HOXA1, LMCD1, SLITRK6, KLHL29, PDPN, TANC1, GLT8D2, ENOX1, CENPN, ITGA6, OGDHL, AQR, POLR1B, ALOX5AP, SLC27A3, SUPT16H, DRC4, SORCS3, PES1, MAP9, CHST15, IDO1, HHAT, NETO2, FAM13C, NLN, CPE, TNFSF9, TANGO6, SFMBT2, LPIN2, AUNIP, RSPH3, PDE9A, CCNA1, ADAM23, ROBO3, PLSCR4, ANKRD11, SNX25, C11orf24, TMEM132C, TMEM88, GHR, EXOSC2, DRC9, TSPAN5, SLC7A6, PLEKHA7, PHACTR2, CD82, ACOX1, TMEM150A, HMGXB4, LOC728392, SECTM1, SPINT2, BEND5, GPI, CFAP91, EOMES, FBLN2, BMPER, CDC25B, SPAG1, PKDCC, TNFRSF25, MLF1, DAP, PABIR3, TRPM4, DHX37, RSPH9, MCC, MN1, COL11A1, TBX15, SLC25A17, MYO1D, SLFN13, SAXO6, ITFG2, NCOR2, LRRCC1, ARMC6, MRPL40, BASP1, ST3GAL1, PPP2R1A, MYC, UBAP1L, RAB11FIP1, GCA, NOLC1, KIF9, TCTN1, BUB1, PLAAT1, CUL7, PRRT1, CD70, ELOVL2, TBX2, FAM184A, SLC16A10, MGST1, LTBP4, RSPH1, LRRC59, FAM114A1, TMEM47, RND3, RIPOR2, XK, FAM228B, PACRG, GGH, FAM167A, FMNL2, SEC24D, CENPM, PDCD11, PFKFB2, FHL3, CA2, SLC10A4, NFIA, BCL6, ANKS1A, CERS4, RHOU, F3, TRPC1, SNAP91, DCLK1, ANKRD6, KCNG3, FSD1L, PMEPA1, SZRD1, TSPAN18, FABP4, TOX3, DRC11, C5orf34, VASH2, DSP, POGLUT2, SLC17A7, ZC3H8, ABT1, CCK, CTSV, INTS7, DKK2, S100A1, SFRP4, LPL, MYRIP, NEGR1, NDRG4, MAP7, SLC29A3, MCRS1, NCLN, PTPDC1, SPATA13, DDIT4L, NT5C2, H2BC9, C6orf118, RASGRP3, PLXDC2, HSPB8, CCPG1, DIAPH3, DIRAS3, LMO2, IRS2, HOXB4, MAN1C1, UNC13A, TM4SF18, ZBED4, RIPOR3, BAG2, PDZRN4, PNMA2, PHAF1, ID2, CCDC80, STOX2, ICAM1, HAGHL, TMEM108, RBKS, PDE8A, ROPN1L, CRYL1, ABCG2, ISM2, SH3BGRL2, NKAIN3, HS6ST3, ENPP4, CSPG5, OSBPL1A, GYS1, ASPHD1, SKA1, STOX1, GTSE1, GRWD1, SLC22A17, APOBEC3C, PPFIA3, ERCC6, MITF, POLD1, RELN, DNAJB2, NOX4, BMP2, MEIOB, IL17RD, TRIP13, GALNT10, ADAMTSL3, KANK1, NOVA1, DIMT1, ACP5, TSPYL5, SLC16A6, REL, NSUN7, BACH2, DNASE1L1, COL5A1, ZSWIM6, MRPS2, PCP4, EMP3, SEMA3B, CHI3L2, WWC1, CFAP47, ZNF581, SLC46A3, FAM110C, PMM1, FYN, NCOA3, PAM, GLB1L2, NLE1, FOXO1, POLR3D, ERI3, ECRG4, LRFN1, GPSM2, GALNT12, SOST, FAM174B, CASP8, KIF1A, LRIG1, TBXT, SAMD5, ATP1B1, SPATC1L, CPNE4, SNTB1, TBC1D9, PRR16, APOLD1, ITGA7, TMEM178A, TEX9, ITPKB, MAP3K5, TMEM39A, PMM2, CSRNP1, SLC16A5, NTM, SH3BP4, QPRT, EML6, CCDC191, ST8SIA5, CDKN2B, MRPS17, AGA, RPS6KA2, LAMB1, C6orf52, ZBTB9, PTPRM, NAP1L2, ZMAT1, SEL1L3, HOXC11, ETHE1, SIPA1, ACOX2, TMEM64, DDR1, MAEL, SHC1, TPBG, SETD5, POLA2, TSLIG2, FANK1, GPM6B, RAB38, GSTZ1, PLBD1, FAM13A, POP1, ADGRB3, HJURP, SLC25A29, CMPK2, VASN, PYCR1, EEF1AKMT3, EIF2D, NHSL3, FRMD4B, IFT57, SLCO3A1, SYNM, ADGRF5, TET1, PLEKHA6, KERA, UACA, ZNRF2, SNTA1, CTNNAL1, TBC1D19, CLDN1, PYCARD, ZNF134, TIMP3, MAPDA, SLC45A4, GPHN, CCND1, IL17D, ST8SIA2, GLI1, IGF1, ANK1, RASL10A, ODAD4, PCDH8, DLK1, CA4, SORBS2, GRPEL1, ATP7B, ZDHHC13, CFAP263, MYO6, CCNT1, CFAP95, PTMS, RGS10, CCDC8, POLQ, DEDD, CERS1, GPATCH4, KIF20A, CFAP43, ASCC2, SLAIN1, TMTC2, SLC25A19, TCP11L1, PIERCE1, FHIT, C1orf226, PDZD2, CPQ, CDCA5, ABHD17C, CDCA2, SLC1A5, SPOCK1, CCDC86, DYNLL2, ASXL3, CLUL1, CRIM1, PPARGC1A, SSBP2, MAGI2, XRCC4, ACSL1, IFRD1, RPP40, KIRREL2, MAST4, MORN5, UCHL1, C14orf132, NAA40, SLC18B1, APLP2, RFLNB, TNFRSF21, MORN2, HMX1, FGF12, ALG3

Column: ncomms10421-s4.xlsx-hIC2_versus_hEC-GSymbol
Caption: Supplementary Data 3Comparison between mIC and Mb (mIC vs Mb)
Genes (1451): SPA17, ELOVL1, NOX4, PCDH9, SLC25A18, ZNF600, CFAP210, RABGAP1L, SLC22A17, PCDHA9, RBM20, PYGL, AIF1, FASTKD4, RASSF2, AMER2, PCBD1, DAB2, MYL9, COLGALT2, ENHO, NOP16, SRGAP3, NRBF2, DCLK2, VAMP8, ERBB4, YPEL3, PTBP2, NR2E1, PPP3CA, GADD45A, TFDP2, STOX2, IGFBP6, LRRC8B, PEG10, ANKRD45, EHD4, GAS2, RBP7, CORO1A, DDX60L, CDCA2, POU6F1, STMN2, WARS2, TUBB2A, OLFML2B, PELI1, LIMCH1, C5, SLC16A3, AMPH, MAMLD1, UCHL1, CFD, PIK3C2B, AASS, CCDC177, TAGLN3, ADA2, SLC25A43, SYBU, RBP1, ZNF397, LIX1, CCND1, CLASP2, FEZ1, NAALAD2, TMEM214, ZNF501, PTRH1, ACCS, FAM228B, NPR2, ZFP64, GLI2, TIMM8A, RNH1, ELOVL7, KLHDC9, PLXNB1, WASF3, PCDH19, BCL9L, FOXF2, ACVR2B, DYSF, CCDC191, RGS19, CDKN2C, HENMT1, RIT1, FNBP1L, SMTN, KIF1A, SLC4A8, SMARCD2, GBP1, FZD3, ZBTB25, TLR2, GKAP1, RTN1, MIPEP, TMEM220, RILP, GPATCH4, SLFN11, HABP4, VLDLR, DRC4, S100A13, PPP1R26, BCL11A, NAP1L3, H2AC17, PNPLA4, CROCC, METTL1, WSCD1, THNSL2, PHLPP1, STMN4, IFI30, DHODH, TMSB15A, NFKB2, KLHL13, SLC40A1, TMOD2, NUPR1, IFI35, IRF1, DYNLT3, TNFAIP8, ZNF35, STK33, ADGRV1, ABHD17C, MYO1B, TRPS1, RCN3, DOK6, NSG2, COX19, ADA, SMAD7, CSPG5, SHTN1, NAA40, SERPINF1, SALL3, DCLK1, ERRFI1, DNAJB2, NNAT, SERPINH1, PMAIP1, FNDC4, TUT7, COL11A1, OCEL1, TRAM1L1, TICRR, PRKAA2, FSD1L, SNCAIP, IRS2, STC1, FAM167A, FST, ZNF610, SKAP2, SHC4, SPRY2, SPAG4, UQCC1, CA12, GADD45G, TRHDE, SCO1, GPC4, CAVIN1, SORT1, HOXA3, MTFR2, INHBB, ZDBF2, ZDHHC13, LHFPL6, IER3, MTARC1, LPCAT4, OSTF1, PDZRN4, ZNF462, SIPA1, ANOS1, MAP2, TLE2, TRPC1, RAB8B, SYNE1, RRP7A, YDJC, CHST2, PRRX2, TUBB2B, CCL4, GPRC5B, IRX5, OSR2, PCDHB10, SQOR, KIF21A, DAAM1, TNFRSF14, RGL1, TMEM39A, FKBP1A, MANSC1, TANC2, EFR3B, BCL2A1, ABHD14B, CRB1, GPNMB, ZC3H12C, ZNF708, TSPAN13, CUX2, TGFBR2, ZNF528, SHISAL1, LPL, CDH10, GRAMD1C, ANKRD37, NINL, PAG1, TSPAN14, AUNIP, CYBA, LRP2BP, ARNT2, GXYLT1, VSIG10L, ZNF711, AQR, RRAS, ELF4, POU3F2, SLC35A4, ADGRA2, LMAN1, NDRG2, C1orf162, NCALD, CCDC181, ZNF548, CTNND2, PALS1, TMEM178B, TMEM35A, DOK4, CHST7, DNAJC18, CYP4V2, GPM6A, ARHGAP45, C3AR1, NUDT21, CDO1, ZC3H8, SLC17A7, HIVEP2, JAKMIP2, PPM1N, GSTZ1, TCTN1, BLOC1S3, ATL1, KAT2B, CAPN1, MEOX2, CTSZ, ACP5, CASP6, SERPINI1, CLIP2, GAB2, WDR17, HMCN1, HLA-DRA, CCNJ, TMEM88, ARHGEF3, CEBPD, NAA38, SNAP23, TCEAL3, ZFHX4, S100A9, AOC3, NNMT, PBX4, PKDCC, SLAIN1, SRI, LARP6, CCL5, ERO1B, RGS10, DIAPH3, EML4, ZNF239, ABLIM1, ZFP2, MAP9, TCIRG1, GPN2, TMEM132C, TOX3, FKBP11, CDC6, LY6E, NLRC5, CDH2, ROBO3, TNFSF9, DYNLL2, SLA, CTNS, MTM1, CD52, RNF207, PSMB10, GIMAP7, PSMB8, MLC1, HES5, RAB33A, TTLL7, MS4A6A, ANO5, NUAK2, GRPEL1, MRPS12, CCR10, MTARC2, GLDC, P4HA1, CD164, MTCL1, CALHM6, CSRP1, ST6GALNAC3, TECPR1, PARVA, OPTN, CCDC102A, FGF13, MRGPRF, DPY19L2, C1QB, KICS2, PHTF1, SRXN1, PODXL, SMC3, TNFRSF1A, KIAA1549, PMM2, DMD, RAB20, ARRDC2, ZMAT1, UTP15, DDR1, EXOSC5, APOBEC3B, FHL3, TRIM22, FUCA1, CD14, HOXA7, P2RX5, TPK1, TMEM176B, ARPC1B, HES4, RETREG1, NMI, ZNF439, IL27RA, NICN1, APOBEC3G, TMEM141, DCAF4, TP53I13, MTHFD2L, FABP4, ATF5, CYB561A3, CPE, APOBEC3C, CD248, GLRB, RNF180, AGBL2, CASP8, SLC16A5, BTN3A2, NFIC, MARK1, ENO3, PJA1, CDC42EP4, GALNT17, PRRT1, SEC24D, TMEM170B, ICAM1, CSRNP3, CHML, THG1L, COL6A3, EHD2, OTX2, MTFMT, SORBS2, EEF1AKMT3, SBK1, KHNYN, MMP14, CSTA, FYN, KIF3A, FGD4, TMEM17, IRF8, FAM184A, HCK, PPIC, PKIA, DLG3, NELL2, DEPDC1, SPOCK1, SESTD1, SEL1L3, MOB1A, TXNRD3, ASCL1, SERPINE1, ZNF738, ELAVL4, DYNC1I1, COL9A1, RNF144A, LY6H, PTPN13, TIFA, DNM3, TIAM2, GLI3, B9D1, GCNT2, CGNL1, CDH4, SOX2, NTRK3, GPM6B, PON2, RBM4B, BAG2, CCR1, RWDD2B, IGDCC3, CDC42, LSAMP, LCP1, TCEAL2, DNAAF4, MLLT3, ARL2, NSUN7, ZNF804A, NFKB1, C11orf24, IMP4, EFNB2, MYO10, KCNJ2, CASP1, C21orf91, LCORL, MYO19, MAST4, EMP3, THOC5, AVPI1, LRP8, STON1, THAP2, LHX2, TPBG, GGTA1, BRINP3, IL10RA, BEND3, HOXC9, BEX1, TMEM67, PTPN6, SLC7A7, NR4A2, CELSR2, NDRG1, CPS1, TBX15, FOXG1, PAQR6, JCHAIN, SLC44A1, MYOC, LRRN3, DYNLT2B, TAFA5, SACK1D, SCN3A, ZBTB20, MAP1B, AMN1, SLC6A1, FAM221A, DLL3, MTURN, PAX6, HOXC13, CCDC86, PCDH8, CA2, MECOM, PPP1R14C, KIF5C, LCA5, POLD4, BTBD8, DOCK4, SECTM1, SLC2A10, APH1B, PLOD1, HOXC8, ZNF493, MXD1, HLA-DPA1, SS18, ISYNA1, SERP2, IRF7, DUSP10, PPP1R3E, MSN, LRRCC1, SAMD13, CTNNBIP1, HLA-E, CD163, ZBTB18, RNASE6, ARHGDIB, ATP1A2, SRGAP1, NFKBIA, MPEG1, OLFM1, CEP162, BHLHE40, TMEM35B, COX20, SHC3, BIN1, MCC, ENPP4, DCUN1D1, S100A1, CTDSP1, AIFM1, PRDM16, GINS4, DPYSL5, SCAPER, SDF2L1, CDC42EP3, ADCY3, PRXL2A, SEMA3B, ZHX2, PSD3, PLCB3, NMU, FCGRT, ZFP36, RGMA, ID4, ACVR2A, NXPH1, ADGRG1, ZNF69, CAB39L, ITPRIPL2, BCHE, HEATR3, PLP2, PTX3, ZNF138, TMSB15B, SLC16A14, CYP2U1, KISS1R, CHN1, GNAZ, TCP11L1, SLC10A4, SHISA6, GEMIN6, FAM107A, EOMES, EIF2B3, HOXA1, HMOX1, ENKD1, BCL6, APCDD1, ZNF681, HOXA4, PLCL2, ZNF821, ZFP37, HTRA1, TRIM56, GPC2, NOLC1, NDRG4, TRPM4, SETD7, PGAP4, ITGB8, NLK, LRFN5, CRABP2, RRP36, EPHB4, NIN, PRAG1, ZC4H2, SYNPR, ADHFE1, LRRC17, SYT4, DDAH1, BICD1, FLRT3, DISP1, PRKD1, MGST2, FAM110B, H4C5, CLDN5, CRIP1, IFIT3, SLC29A1, ST18, CEBPB, SLC31A2, IL13RA1, NTMT1, CCDC88C, CSF1R, TGFBR3, RPP40, ATL3, RNFT1, FABP7, ATP1B2, DNAJC12, FZD6, PLEKHA7, ZNF883, SLC27A3, RFT1, ITGA6, NOL4, EXOSC6, CLEC11A, LRRTM2, IL3RA, FAM169A, TAMM41, ABAT, ZNF33B, SELENOM, ZIC1, AOAH, STAT6, AKNA, IGSF11, GRK3, NCOR2, TLE4, HEY2, TAF12, S100A8, EVI2A, DST, OGN, FLNB, RNF150, TMEM87B, EFNA5, HMMR, PTAR1, APBA2, PDZD2, SLFN12, MAP6, MED22, HOXA5, TRIM2, TMEM45A, DNALI1, PLEK, MAPK12, OSBPL6, NTN4, ASXL3, CCNE1, LY96, TAMALIN, MYC, SLC35F2, ITGA5, ARMCX5-GPRASP2, PALM3, ORMDL2, GAP43, FZD10, BCOR, HAPLN1, KBTBD11, KCNT2, IFITM1, MT3, PPFIA3, PPM1J, ICAM3, MYO6, SESN2, NHLH1, SRR, GPR137C, RADIL, NUP155, CFAP263, SIGIRR, RND3, G0S2, NKAIN3, GPX8, IDO1, CDC40, TRIM6, ANKRD6, PPM1E, SETBP1, LRAT, MAPK10, HCLS1, FBN1, ZNF250, BMP7, ISOC1, NAGA, POFUT4, DKK3, FGL2, GMPPA, C3orf62, VPS37B, POP1, SATB2, SULT1A1, TSPAN5, RNF141, VASP, BCL2L12, LAPTM5, TMEM47, NHEJ1, SDK1, CRMP1, RCC1, COL5A2, EXOSC3, FUT9, TMBIM1, SERTAD1, CCDC112, NCLN, CELF2, GOT1, ST8SIA2, RNF182, ATAT1, ILDR2, ITPRID2, PROCR, SLC9B2, WIPI1, PTPRM, SHFL, POLR3B, RIGI, IRS1, ST8SIA1, SLIT1, SPATA13, FCER1G, METTL13, IDE, NME5, SAMSN1, CNKSR2, PCP4, LDLRAD4, C17orf100, CPEB4, LUM, CDK5R1, ZIM2, MVP, LIFR, NRIP1, BACH2, GLCCI1, LRRK2, CD53, BMPR1B, SHC1, SHROOM3, KIF21B, PLBD1, RTN4IP1, MTMR11, NRCAM, UNC13A, SFN, CYSTM1, SLC1A4, SYT17, ADGRL3, ZFP69, GPI, HSD17B1, RCL1, C1QTNF4, TEX9, LMO4, TMEM8B, HPRT1, PTCH1, PCSK1, TOX, FUOM, RAB31, CD48, PIAS3, ATP6V1G2, PHYHD1, KDELR3, TEAD4, LEAP2, ADM, LGALS1, ARMCX4, IGFBP3, PCTP, PLSCR4, SAPCD2, PIAS2, RAB27A, EMG1, RNASE1, SHROOM2, HLA-DRB1, THY1, FGFBP3, ITPR2, FAM161A, GNG3, TNFRSF21, FLNC, COL15A1, PPP6R1, GRIA2, ABCD1, SPRY1, CXCL9, EPDR1, CKB, ARHGAP21, ITFG2, PTN, GYPC, C6orf52, TSLIG2, SLC1A3, TTC9, CTSS, PAM, ZNF506, SERPINE2, COLGALT1, MICA, WLS, CDK14, DCX, NMT2, ASAP2, TOX2, MXRA5, CCDC15, CADM1, ZYX, PDLIM5, ARG2, ACSS1, TUBB3, COCH, AVEN, GALNT16, NPY1R, NR1H3, TMTC2, IQGAP1, ENC1, IFI16, SRGN, LRRC49, ZNF331, SYNGR2, VSIG4, SH2B3, PTPRD, PDPN, PBX2, EFEMP2, PDLIM3, PIEZO1, RGMB, NPAS3, MYEF2, DARS2, MS4A4A, PCGF5, FBXO16, CAPG, REC8, EIF4E3, CREB3L1, HES6, SOAT1, PTGER4, CACHD1, IGFBP4, RPP25, IRF3, C1S, SFRP2, NLE1, DPYSL2, TPM4, PTCHD1, NEDD4L, MYADM, SOX11, CYBRD1, DDR2, INSM1, HLA-DMA, FREM2, NFKBIZ, RFTN2, PDZD4, SRSF12, PDE8A, HOXC10, QPRT, FUT8, TIMP3, NPR1, TRADD, B3GNT5, LDB1, C1QC, NUAK1, GIMAP4, LAMA2, MSRB3, GPR162, LRRN1, FAM171A1, RFX4, ISOC2, CTSC, ZPR1, MSI2, PEDS1, RTKN2, CDK6, C14orf132, DTX4, MGST1, KTI12, ZNRF3, ATP1B1, DLL1, SLC16A9, FPR1, KLF2, ASGR1, IGSF9, IQGAP2, JPH4, DOK5, MYOF, RTN2, MMACHC, APEX2, CENPV, MTHFD1L, NCKAP1L, JUN, CPQ, DNER, GAS2L1, GDF15, TANC1, FXYD6, RNFT2, USP54, ORC2, EVA1B, EDNRB, PLEKHG4B, ETHE1, FCHO1, S100A6, RUNX1T1, ZYG11A, IFIT1, CXXC4, DTNA, ZNF713, HLA-DMB, MACIR, GRM3, EMP1, CYBB, STAT5A, AMOT, CTNNA2, SOD2, FKBP5, MMP9, COL6A2, RHOBTB3, SEMA6A, YPEL2, ALDOC, RAD51B, SWSAP1, CD300A, HFM1, RAC2, HEY1, JUNB, PLEKHG1, FRMD3, THAP9, B3GNT9, CNTNAP1, ATP2B1, ISG20, NUDT10, MAGI2, MGP, RAPGEF2, TMOD3, SPAG1, PPCDC, MNDA, FBXO15, ALDH1B1, L3HYPDH, TUFT1, GLRX3, ZSWIM6, CARD16, ABTB3, PCOLCE, PLEKHA4, BASP1, PBX1, SURF6, CHST3, ZRANB3, ABCA7, SLC29A3, PIPOX, S100A11, GPC6, CLGN, PPARGC1A, TROAP, CAV1, FGF19, ZNF785, CCDC8, PNPO, TC2N, GTF3C4, BDH2, AHCYL2, MB21D2, KLF13, APOL1, GLT8D2, PDZRN3, METTL8, SV2A, ARHGAP32, SLC25A19, WIF1, JAM2, ME3, HES1, JADE2, FAM114A1, HEG1, MATK, HOXC6, KIF3C, SVIP, LRP4, BCKDK, CYP27C1, F13A1, PLEKHH1, FOLR2, TSPAN4, EPOP, CD44, COA7, NQO1, EFS, EFCAB11, RPUSD3, GRHL1, NUDT22, FMNL2, CDC42EP5, GLMP, RAB39B, TNNI3, RALGAPA2, NEU1, LYPD1, FBXW7, NSG1, UNC80, PCDH17, KCNG3, LMO3, CUEDC1, CBX6, ARHGEF6, LRRN2, SGCG, ALG3, IKZF4, HSPA6, CD70, P3H3, FAM107B, SCO2, PTPRN2, LRRC28, GSN, BST2, C1R, DCAF17, H2BC9, ADGRB3, LPAR2, MYD88, NPL, EPSTI1, ZNF217, GXYLT2, MEGF10, RNF175, SCARB1, TNNT1, ZC2HC1A, CRACD, EVI2B, GART, SH3BGRL3, DDIAS, NOVA1, RBM8A, BEND5, SMOC2, ERO1A, IRX2, PLAG1, TYROBP, SLIT2, SLC17A5, MECR, TAP1, SASH1, RPP38, ARHGEF1, OAF, GBP2, C1orf21, ZNF519, TNFRSF10D, MORN4, INPP1, NEGR1, PSMB9, NCAN, NRXN1, KLF3, LONRF2, GSDME, SYT11, SEMA5B, CBR1, TLCD2, RIPOR2, ITPR1, PRXL2C, PHF21B, SERPINB9, TSPAN7, SLC18B1, PATL1, C1QA, GLRX, LTBP4, HAS3, ABCG2, SERPINB1, YPEL1, ITGAM, P4HA2, CYP46A1, SOX6, PTPRC, CDR2, OXNAD1, ST8SIA4, BAG3, LCP2, OLFML1, PYCARD, TIMP1, DSG2, RRBP1, CYYR1, HLA-DQB1, STING1, DCN, NLGN4X, GRIN2A, APRT, BCKDHA, PPAN, SH3GL3, H2AJ, TANGO6, TNFSF13B, DRAM1, BLVRB, ARHGAP5, PTGES2, SOX1, S100A4, SLC15A2, LZTS3, SLC50A1, PLCE1, ANXA4, ASPHD1, ZFP69B, KIF7, FHOD3, SLC25A17, GNAI1, NBEA, SOX9, CGREF1, TPM2, PSME3, F3, VANGL2, SH3BP4, NANS, AMH, ITGB2, IMPA2, GPRC5C, NACC2, F2R, H3C4, MMP12, ZIC2, PNKP, ARK2C, FAXC, ARL4C, RNF125, GABBR2, HIPK2, SUGCT, ADD2, GYS1, SLC39A11, BOC, LRIG1, ATP8B1, TRIP10, MYH9, SLX9, PGBD1, DACH1, KIAA1549L, CPVL, IL13RA2, TGFB1I1, TMEM178A, NPTX2, ANXA11, C1orf115, COL5A1, COL1A1, CRISPLD1, NAP1L5, TRIM9, TSPAN11, LOC728392, DRC9, CD3D, ZCCHC18, CACNB2, VCAM1, MAGEL2, TTYH1, HCST, PTGR2, AMD1, NEO1, TMEM200B, SORCS3, MATCAP1, ZNF709, NLN, MATCAP2, IFRD2, LYZ, CYFIP2, DNAJB1, PIGP, IDH3A, TAF4B, WDR45, BNC2, NEFH, PCCB, IGFBP2, THSD7A, TK1, CDV3, PDE9A, AGPAT4, COL6A1, TCEA3, CADM2, GEMIN4, DRAXIN, ARHGEF26, SLC35F1, AK4, IFITM2, PLAAT4, IRX1, THEM4, SLC6A8, GMFG, MTFP1, TMEM243, PTPRK, ODAD4, RBM41, MICU3, ST3GAL5, CAVIN3, CA14, PLCG2, CEP126, SLC61A1, GBP3, TLE5, CHD7, PACRG, RHOG, GPR161, KIT, PDIA5, PRIMA1, FAT4, ASRGL1, VPS9D1, EFCAB7, SLC19A2, PTER, TIGAR, AUTS2, ZNF423, SLC39A4, PNMA2, PTPRZ1
